Paper: PMC2631610
Source: Rummagene, which extracts columns of genes from supplementary tables. Genes are given as human symbols even where the study used another organism, and not in the table's order.

Column: main.nxml--Human_homologue
Genes (12): BCL6 HSPA8 JAK2 KAT6A MBNL1 PTPN1 SAMD11 SMARCA2 SMARCC2 SOCS5 SSBP3 UBC
